Source: Rummagene, which extracts columns of genes from supplementary tables. Genes are given as human symbols even where the study used another organism, and not in the table's order.

Genes (8): C12orf57, C2, C3, C4A, C5, C6, C7, C9
Column: v1.xml-Table_1-Unnamed_0; v1.xml-Table_3-Carriers

Paper: PMC3974115
